Paper: PMC11861321
Source: Rummagene, which extracts columns of genes from supplementary tables. Genes are given as human symbols even where the study used another organism, and not in the table's order.

Column: 41598_2025_90833_MOESM5_ESM.xlsx-Sheet1-Alternate_IDs
Genes (93): A1BG, A2M, ACTA1, ACTB, ADIPOQ, AFM, AGT, AHSG, ALB, APCS, APOA1, APOA2, APOA4, APOB, APOC2, APOC3, APOH, APOM, ASPM, AZGP1, BPIFA2, C1QA, C1QB, C1QC, C1R, C1S, C2, C4BPA, C6, C7, C8A, C8B, C9, CFB, CFH, CFHR2, CFI, CLU, CP, CPB2, CPN1, CPN2, CRP, ECM1, F12, F13A1, F2, FETUB, FGA, FLNA, FN1, GC, GSN, HABP2, HBB, HP, HPX, IL1RAP, ITIH1, ITIH2, ITIH3, ITIH4, JCHAIN, KNG1, LUM, MBL2, MGAM, PLA2G7, PLG, PON1, PROS1, SCN2A, SERPINA10, SERPINA3, SERPINA5, SERPINA6, SERPINB10, SERPINC1, SERPIND1, SERPINF1, SERPINF2, SERPING1, TAGLN2, TFRC, TGFBI, TLN1, TTN, TTR, TUBB1, TUBB2B, VNN1, VTN, VWF
